Paper: PMC9889765
Source: Rummagene, which extracts columns of genes from supplementary tables. Genes are given as human symbols even where the study used another organism, and not in the table's order.

Column: 42003_2023_4492_MOESM9_ESM.xlsx-Fig2I-tf
Caption: T&NK cells, B cells, dendritic cells [DCs], & Schwann cells (Fig. 1a–c, Supplementary Data **7**)  Supplementary Data 7
Genes (10): EGR1, KLF15, KLF16, KLF4, KLF5, MAZ, SP8, SP9, SRF, ZNF148

Column: 42003_2023_4492_MOESM9_ESM.xlsx-Fig6D-Mo_Mφ_-_SMC
Caption: T&NK cells, B cells, dendritic cells [DCs], & Schwann cells (Fig. 1a–c, Supplementary Data **7**)  Supplementary Data 7
Genes (19): CD200, CD80, CD86, CHDH, FN1, GRN, IGF1, NAMPT, OSM, PROS1, PTPRC, SEMA3F, SPP1, THBS1, TNF, TNFSF12, TNFSF14, VEGFA, VSIR

Column: 42003_2023_4492_MOESM9_ESM.xlsx-Fig6D-Mo_Mφ_-_Fib
Caption: T&NK cells, B cells, dendritic cells [DCs], & Schwann cells (Fig. 1a–c, Supplementary Data **7**)  Supplementary Data 7
Genes (17): CD80, CD86, CHDH, FN1, MIF, NAMPT, OSM, PROS1, PTPRC, SELL, SEMA3F, SPP1, THBS1, TNF, TNFSF12, TNFSF14, VSIR

Column: 42003_2023_4492_MOESM9_ESM.xlsx-Fig6D-Mo_Mφ_-_EC
Caption: T&NK cells, B cells, dendritic cells [DCs], & Schwann cells (Fig. 1a–c, Supplementary Data **7**)  Supplementary Data 7
Genes (21): CD200, CD80, CD86, ENTPD1, FN1, IGF1, IL2, MIF, NAMPT, OSM, PTPRC, SELL, SELPLG, SEMA3F, SPP1, THBS1, TNF, TNFSF12, TNFSF14, VEGFA, VSIR
